Paper: PMC4733147
Gene lists read by software from the paper's tables and supplementary files (Rummagene). Names were converted to human gene symbols, whatever the organism studied; row order is not kept.

Column: 10863_2015_Article_9638.nxml--Gene
Caption: HEK-293 T cells with three optimized packaging plasmids (pGag/Pol, pRev and pVSV–G) and the pgLV-U6-puro-LYRM**1**  PCR primer sequences usedGAPDHGATA4NKX2.5CYTB28SLYRM1
Genes (5): MT-CYB, NKX2-5, GAPDH, GATA4, LYRM1
